Paper: PMC9849137 (part 3 of 3)
Source: Rummagene, which extracts columns of genes from supplementary tables. Genes are given as human symbols even where the study used another organism, and not in the table's order.

Column: 41587_2022_1397_MOESM8_ESM.xlsx-DEG_Azizi-gene
Genes (1225): LAT2, NME2, PCED1B, AHI1, SLA2, MIDN, MAL, NFAT5, KIAA1671, PRR5L, STAM, PCK2, CUL9, TNF, LIMS2, GNG5, HMGN2, DHX58, TIGIT, NT5E, REL, DDX60, PLSCR1, MXD4, ZG16B, FAAH2, GLCCI1, SGPP2, COX6A1, CTSW, GGCT, TNFRSF8, DUSP5, TSPAN2, SIAH2, LDHA, GSTP1, CD9, TMIGD2, ARHGAP10, STAG3, JAML, SLC27A2, TRAPPC5, PTP4A3, AKIP1, ST8SIA1, CIMAP1B, XCL1, C1QBP, EDARADD, SEL1L3, SLC5A3, STIP1, LGALS1, CD82, GPR137B, GNG4, H2BC12, SRGAP2C, REXO2, PDIA6, EPSTI1, RASGRP1, EGR1, PRF1, RFTN1, HERPUD1, IL7, TXNL4A, DDX60L, POU2AF1, FLNA, FOSB, TNFSF8, CHRNA6, MAPRE2, HIVEP1, PGM2L1, GZMB, NCF1, JUN, KDSR, MYCBP, DDIT3, MAST4, TNFSF4, ACSL4, LAP3, CD320, HTRA1, PHF19, PRMT9, NR4A2, PIM1, FANK1, NR3C1, VDAC1, S100A11, HNRNPA3, IFIT2, FBXO6, IFI44L, ACAA2, SKA2, ABI3, LIME1, SERINC5, PHACTR2, BCL2L11, PPP2CA, HACD1, CCR6, DUSP16, MCM7, GLUD1, CCDC50, SLC25A5, OTUD5, IL1R2, DKK3, IRF1, CARD19, DTHD1, CTSA, CISH, ITGAE, IL12RB2, ACADVL, SMS, ANKRD28, PHPT1, PIM3, ZBTB7B, RPA3, MCCC2, AGTRAP, PDLIM7, CTSC, PFKFB3, B3GNT2, RANBP9, MARCKSL1, AGPAT5, HNRNPLL, ITGB1, RGS16, TCF7, CBX3, SKIL, H3-3A, CALR, CTSH, CD2, CEACAM21, DDX21, OAS1, DDHD1, SEC14L2, PALM2AKAP2, RHOC, CSF1, LGALS8, PMAIP1, NCDN, PDE7B, DDAH2, BACC1, EPHB6, LTB, COX6C, NPC2, MAP3K8, KAT6B, CHD7, HIVEP3, FBLN7, CD58, UCP2, ADK, TAGLN2, IL2RA, CLEC2B, RUNX3, TRPS1, MYADM, LYST, APOBEC3C, PTPN11, PSMB5, GYG1, AGMAT, PTPRN2, CLNK, LMO7, ECH1, LAG3, FAM184A, MS4A6A, IRF5, TARS1, CTSZ, SMAD1, TUBA1C, MYO1G, ZBP1, SMC4, SFXN1, S1PR1, AFAP1L2, CD7, IFITM10, GTF2I, EZH2, ETFB, IQGAP1, VDR, ATP10D, XBP1, MT1F, LY6E, CEBPD, TSHZ2, FANCL, RAD50, F2R, CST7, CNP, OASL, IGFLR1, SMARCA2, PRICKLE4, DSE, HECTD2, HSPA8, CPNE2, SH2D2A, ANAPC11, LYAR, SLAMF7, TTN, CDC25B, REG4, GFI1, SKAP2, PARVB, MCM3, PDE4A, CTSL, ADGRE5, H2AC19, HMOX1, MICOS10, NOSIP, TMSB10, PCNA, CARS1, YWHAE, BBLN, HDAC7, BNIP3L, ITM2A, GPR171, PRNP, MSI2, CMC1, SLC2A8, DNPH1, PARP9, TMEM14C, EIF4A1, ACTG1, POU2F2, MX1, FOXP3, TNIP2, ANKRD37, FBLN5, SYT11, BAG3, UPP1, CD4, PTPN6, RIGI, PMVK, ITM2C, BTLA, SREBF2, SPTAN1, TMT1A, GSTO1, NUDT16, MCL1, VOPP1, CBFB, PTPN13, NABP2, NFATC1, NAA10, SLC1A5, FAM110A, GCSAM, TRIM16, DDB2, CLIC3, ASB2, POU3F1, NUP58, YWHAQ, PTGER2, LRRN3, MYBL1, S100B, COMMD3, MGST2, TUBB4B, CENPM, PTRHD1, CD248, CD244, ARL6IP1, SYTL3, FAS, POMP, SAMD9L, STAT2, NMB, LMNB1, IGFL2, PKIA, ADAT2, H1-0, SOD1, CARD16, HAPLN3, IFI44, FKBP11, ZNRF1, HSPA1A, CD84, HLA-DRA, SIT1, GPI, NASP, IL6R, SPN, PSMC3, NMI, S100A6, RBKS, TMEM70, CD38, TLE4, GZMK, HSBP1, C11orf98, KLRC1, CD300A, IFNAR2, FTH1, CD200R1, CSNK2B, VCF1, IRF7, TNIP3, EZR, CFL1, CORO1C, AQP3, CTLA4, SMC3, PLPP1, ITGA4, GNL3, PERP, FHIT, TNFRSF18, SNX10, ERN1, CENPF, PTPRJ, CDIP1, MSC, MBOAT7, IZUMO4, ZNF683, UBXN11, MYO1E, CD27, SNRPB, JUNB, HIF1A, IL4I1, DUSP2, APOBEC3G, LGALS9, CCR4, HTATIP2, MATK, TUBA1A, AIF1, CD69, METTL8, CDCA4, SATB1, MREG, CASP3, NCR3, LPAR6, RAB33A, HLA-DQB1, DAPK2, MSRA, RIC3, DBI, CD226, IFI6, PPIF, LIMA1, PSAP, ALOX5AP, PRDM1, ARL2, C1orf21, PSME2, TSPYL2, ARRDC2, MATR3, GLRX, SGPP1, GEM, MFHAS1, SUOX, PML, CLSTN3, CCND2, CD74, TRIB1, ARPC1B, CD83, SERPINB1, SP110, SLC35E3, PPP1R15A, CCR2, TBC1D8, VMP1, LIMS1, NELL2, KIF20B, STAMBP, TNFSF10, CD151, MCM4, IL6ST, PPP1CA, COL9A2, PARP12, CTSB, PASK, BCL2A1, DUSP1, INPP5F, CXCR5, SNAP47, TXNIP, THADA, SAMD3, NCOA5, TBC1D4, GPR18, SQLE, DHRS3, APBA2, SEC11C, ARHGAP18, FCRL6, BACH2, IL18R1, KRT81, SRGAP3, PEA15, PNP, KCNN4, ETF1, TBX21, ZC2HC1A, ENDOD1, SLC35F2, TYMS, H2AX, CEBPB, RAB37, GBP5, SOX4, PIK3AP1, DDIT4, TPM4, ID2, PAFAH1B3, TUBB, IKZF2, TOX, RARA, TUBA1B, HOPX, GALM, ADGRE1, PARP1, IFITM1, KLRD1, OAS2, TSPAN17, NUCB2, TLE3, FTL, CD63, LMNA, IFI27, PPDPF, TMBIM4, MAP2K3, BIRC3, PLAC8, CCL4, PBXIP1, FAM53B, SRRT, GCNT1, TCEAL4, SMC2, PKM, GADD45G, MAPKAPK3, NCALD, IL2RB, KCNK5, CD79B, DUSP23, TNS3, HDIP1, HLA-DQA1, TGFBR3, CHMP4B, CMPK2, PRKAR1B, CCDC141, TNFAIP3, TTC7A, BAX, P2RY10, ABCA2, ACTR3, ATF7IP2, BHLHE40, ZMAT3, HNRNPAB, IFI35, SYNGR2, EPHA4, PPARG, GGT1, NUCKS1, SQSTM1, VPS37B, SLA, RAB11FIP1, NAB1, KDM5B, MMP28, SLC38A5, SLC16A1, TRABD2A, IFIT3, TIAM1, BCL2L1, RNF19A, MIS18BP1, HMGB2, KLRG1, SPRY1, RAB27A, CDK14, BNIP3, OAS3, ACOT9, GBP2, PTTG1, SCCPDH, ITGA6, SH3TC1, APLP2, CITED2, MDFIC, SNX9, SDC4, CD28, EIF4EBP1, MYC, NAA38, FXYD7, ARPC2, IL18RAP, FKBP1A, LAPTM4B, CDV3, MAP1LC3A, BCL3, DNAJB1, ALDOA, MID1IP1, LST1, CPM, PTGER4, NFKB2, SMARCD3, PTPN22, CHN1, CREB3L2, SH2D1A, BLVRA, SOD2, IFI16, HOXB2, BTG3, TNFRSF1B, EIF2AK2, TIFA, UBC, SOCS3, EEF1E1, TOX2, TIMM13, MYL6B, FASLG, CHMP4A, SGK1, S100A4, LGALS3BP, SELL, CD55, SPINT2, PLEKHA2, CRIP1, ANXA2, GRSF1, DZIP3, HYI, PLIN2, GPR183, NKG7, FXYD1, KLF7, NCOA1, IL27RA, TSC22D3, FABP5, SLC4A2, MCOLN2, SPPL2A, MCM6, ANK3, MACROH2A1, CNIH1, SEMA4A, FEN1, FUT8, DGKH, AREG, LAIR2, APOBEC3H, ZCRB1, LMO4, NT5C3A, ACTN4, HLA-DRB5, IL32, PCSK1N, HPRT1, ENO1, STAT4, HERC6, ACP5, H1-3, ALDH3A2, PARP14, RTP4, TAF4B, TGFB1, MPST, SLC9A9, KLF6, ICA1, MAD2L2, PRR5, PPA1, H1-4, XAF1, ATP1B3, TESC, ZBED2, MT1X, PDCD1, TRAF1, FLNB, SOCS1, IFI27L2, SERTAD1, PARK7, IKZF4, HS3ST3B1, NICOL1, ANKRD10, SYTL2, CDK6, SPOCK2, CDKN2D, CAPG, RORA, ID3, MICAL2, CD81, HMGB1, PLPP5, LAIR1, NFKBIZ, TYMP, HSPE1, RNASEK, PTP4A1, CKS2, UBE2V1, RGS2, COX5A, SMC1A, NME4, ACTB, PLAAT3, MAGEH1, CSRNP1, DSEL, TNFSF14, PELI1, GOLIM4, EVI2B, GFOD1, IFIT1, PRDX1, GNLY, GZMA, IL9R, KPNA2, STAT1, TBCD, CD109, ARPC4, TPI1, NABP1, SSH1, TXNDC11, VCAM1, KLRK1, NELFCD, GNA15, SESN1, RBPJ, CXCL13, REC8, ANKRD26, ZFP36L1, CORO1B, IFIT5, GADD45B, RSAD2, TFRC, TFDP1, IRF2BP2, PDE3B, PLEK, EPHX2, SH3YL1, FKBP3, TIMP1, NDUFA13, ZFP36L2, CDKN2A, LRRC61, AKAP5, DYNLL1, EHD4, CCR8, TASL, HSPA1B, MX2, IFITM3, TMEM167A, CTSD, TXK, AHNAK, RDX, HELZ2, OSM, PFKP, GPR25, SUB1, HSPA5, TMPO, SET, IMPDH2, LSM4, LEF1, IER2, DNAJC9, NCF4, ACTA2, PFN1, CTNNB1, FRMD4B, PCBD1, ANKS1B, SPTBN1, IFIH1, HSP90B1, FHL3, PRKCA, CHST12, EED, MKI67, CALM3, CD200, MTHFD2, GCHFR, PNPT1, FCRL3, WSB2, CASS4, FGL2, BCL6, RANBP2, ETV7, ANXA1, SLC40A1, FOS, PHLDA1, CYSLTR1, LDLRAD4, CPNE7, FNDC3B, JAKMIP1, ABCB1, PAICS, IL7R, PDE4D, MT2A, ETV1, LGALS3, LRRC8D, DNAJB4, ADORA2A, ADRB2, SRGN, INPP1, TNFSF13B, TXNDC17, PSMB2, CMTM8, LAYN, ADGRG1, SLC2A3, SAMD9, TAP1, ANKRD55, RGS3, EPHA1, CMTM6, ITGA1, ORAI2, MS4A1, PLEKHF1, YBX3, PCNT, JAZF1, BANF1, COTL1, DSTN, PHTF2, NBPF26, SCML1, PIM2, RGCC, LIMK1, RASGEF1B, ADAM19, MCM2, CRIP2, ENTPD1, YWHAH, STMN1, DOK2, TP53INP1, BLOC1S1, EFHD2, NUDT14, RGS9, HSP90AB1, ZNF281, MAF, SEC14L1, ZC3H12D, PLCL1, IFITM2, ORMDL3, NEDD9, TGIF1, CACYBP, TANK, HERC5, BST2, HLA-DPB1, RIPK2, PLEC, TMEM106C, YPEL2, CAMK1, TNFRSF12A, UBE2L6, H4C3, NINJ2, CCNG2, WARS1, ZEB2, HLA-DPA1, ZBTB10, SH3BP5, HMGA1, MYO7A, C1orf162, CH25H, CDKN1A, IFNG, EOMES, TNFRSF9, RMI2, MARCHF3, NXPH4, MDM2, TMEM64, PSMA2, TOB1, ANXA5, RHOB, SAT1, SAMSN1, BARD1, HSH2D, DAPP1, TRIM22, AOAH, CKLF, SESN3, CDT1, FOSL2, ILF2, SERPINE2, HAVCR2, GALNT1, PPP1R16B, MPRIP, COL18A1, MYLIP, BZW2, IDH2, NUSAP1, NBL1, SDF2L1, RELB, ARL3, RGS1, DTX3L, PTPRCAP, UBE2T, CD40LG, IL21, MZB1, AGFG1, HLA-DMA, ACTN1, ICAM1, TNFRSF4, RTKN2, DNAJA1, CRTAM, CFAP20, LY75, ETV6, IRAG2, USP12, PPP1CC, CCL5, FCGRT, MLEC, LAMP3, PAQR4, GK, ATP1B1, TIPARP, VIM, PSMA3, CDCA7, GLUL, CRADD, LANCL2, MT1E, BCAT1, CLEC7A, CLDND1, FAIM2, GLRX3, ZFP36, STXBP2, APP, TBXAS1, CEP15, CTNNA1, ATOX1, ACOT7, ABLIM1, ADTRP, GRN, TOMM34, NAMPT, STING1, ICOS, FZD3, EMC9, NRIP1, DUSP4, DHFR, CCR7, GZMH, CD59, ZFTRAF1, LASP1, CENPU, DPP4, WDR1, E2F3, HSPD1, TNFSF9, USP18, MTHFD1, CCT2, CD79A, ISG20, H2AZ1, TXN, CD70, MYL6, NFKBID, FBXO32, PTMS, CCR1, HELLS, GBP4, ELAPOR1, GADD45A, SLC16A3, NINJ1, RANBP1, LMCD1, C12orf75, SRGAP2, AHR, CARHSP1, ARL4A, BCL2, RIN3, ITPR1, SLC12A6, EEF1G, SARNP, TSPAN13, PSENEN, B4GALT1, RILPL2, CCDC6, HSPB1, IRF4, WNT10A, ATP2B1, SLBP, DEK, SPATS2L, LY96, CSGALNACT1, PON2, ADI1, FKBP5, RASGRP2, GALNT2, CKAP2, COX17, ZNFX1, CXCR3, KRT86, PREX1, CCT5, PPM1K, IL21R, IKZF3, HSP90AA1, FAM3C, ISG15, SLAMF1, HLA-DRB1, CCL3, XCL2, NDFIP2, GIMAP1, PGAM1, BATF, CD8A, SHMT2, PRDX3, MCM5, IGFBP4, EBI3, SIRPG, GPR155, YBX1, RBM4, GABARAPL1, PTGDR, NFE2L3, LTA, CXCR6, CDK2AP2, SLC20A1, F5, GAPDH, SYNCRIP, KLF10, PPP1R14B, PTPN7, RHBDD2, NAP1L1, ATF3, CHST7, NIBAN1, ATP8A1, TSPAN5, PECAM1, PPM1G, CKS1B, CSTB, PSMA4, NFKBIA, GBP1, SPON2, SMCO4, TTC3, NDUFC2, SLF1, GRINA, NR4A1, GCA, CLEC2D, RUNX2, ZC3H12A, SARDH, MRPS6, SLC7A5, EIF3A, KIF21A, BBC3, CD8B, FGFR1, ARID5B, ANKHD1, RNF114, CLEC11A, LSP1, SLC3A2, NCOA7, GATA3, SNRPD1, KLRC3, HLA-DMB, TPX2, PDE4B, CCDC167, TNFRSF25, NDUFA9, LSR, TMED8, ITPRIP, KLRB1, DBN1, KLF3, KLF2, PLK3, PRDX4, CCL4L2, BCAS4, PAM, SGMS1, ADPRM, PHTF1, PYCR2, AP3M2, FLOT1, NEBL, PGK1, IFNGR1, ZNF331, RDH10, SERTAD2, NPDC1, SERPINB9, CCR5, EIF5A, SPSB1, EVI2A, CREM, BTG2

Column: 41587_2022_1397_MOESM6_ESM.xlsx-Pseudotime_markers-Gene
Caption: This revealed dynamic transcriptional programs highly conserved between CD8+eff, CD**4**  List of genes clustered based on distinct expression dynamics in TEGs during 13T PDO exposure and targeting corresponding to Fig. 5g
Genes (998): OGA, RSAD2, GPAT3, EPSTI1, OAS1, TAPBP, EIF1, RRP9, FABP5, TOP1, IL13, ST6GAL1, TPT1, BTBD19, UTP4, ARHGAP30, KLF2, TRIB1, CDK2AP2, RCSD1, TAGAP, IFIH1, BCL2L11, TFRC, CYTH1, ASXL2, GBP2, WDR1, NT5DC3, NAP1L4, PARP9, EIF2S1, LDHA, TMSB10, STX3, ZNF593, KBTBD8, UGCG, SQSTM1, CYCS, SLC39A14, SLC29A1, NOP56, TRIM38, IL1A, SLC35F2, SIAH2, LIMD2, AKAP9, TSR1, TNIP3, JAML, DNTTIP2, SLC25A42, BLTP1, MKNK2, GNG4, IFI44, CCL1, CYLD, CCND2, MRTO4, GADD45B, STK17A, CD8A, PKIA, IL2, SDC4, BMF, BRD8, RGS1, BZW2, SRGN, NR4A2, APPL2, IL2RG, PCMTD2, EEIG1, SLCO4A1, TSEN54, DUSP2, SCD, TGFBR3, TSC22D3, PNRC1, RASSF1, SAMHD1, SLC3A2, NLRP1, AOAH, CCL4L2, ZMYND8, NME1, IL2RB, LRRC8B, DOT1L, IGF2R, GZMA, VMP1, DNASE1, PGAP1, HIF1A, CRYBG1, SEPTIN9, IRF4, ODF2L, PDE7A, TRIM8, LASP1, RILPL2, TIMP1, IL23A, JUNB, SLC27A2, NAB2, PHLDA2, TRADD, SFI1, NFE2L3, ERN1, FASLG, ADAM8, SP100, CD55, SMOX, KIAA0319L, EMB, TRIM33, ACTG1, CD80, IL12RB2, IKZF4, CD53, ALOX5AP, NIP7, DSTYK, IL3, MXD4, EPOP, TSPAN14, ZMAT3, CCL20, HSD17B12, CDC25B, TRIM25, DEF6, EED, CPD, ZEB2, PTGER2, LRP10, BCL2L1, VIM, GFOD1, ABHD4, OSBPL3, RGS16, ACTB, TENT5C, SLC25A32, IER3, CD40LG, GYG1, POFUT1, EBNA1BP2, CD70, SLAMF7, AKTIP, PIM3, CTNNA1, ARHGAP45, ARHGEF3, JAK1, LYAR, CENPV, GNLY, FBXO30, SOS1, SH2D2A, ADA, LCP1, CAMK4, GPR65, SH2D3C, FAM8A1, C1QBP, ATOSA, YBX1, NIFK, KLF10, TRAP1, GIMAP1, SAMD3, GNAS, AKAP13, NEDD9, PMM2, BTN3A2, GCNT1, CTPS1, FAM78A, GIMAP6, MINDY2, YRDC, N4BP2L2, AGFG1, SERPINB9, S1PR4, BCL3, GPR18, HMGA1, XCL2, RPF2, TNFSF14, S100A6, LGALS9, EIF4A3, CLK1, SAMD9L, BTG1, NACA, JARID2, CSF1, NMT2, SYTL3, PDCD4, H2AC6, RASA3, NFKBID, PCM1, EPB41, PCSK7, BHLHE40, AP3M2, CAPN2, FAM89A, PAICS, TRAF1, RHOC, TC2N, RICTOR, IL32, GNL2, WAS, HERC5, TRAF5, IRF7, HLA-C, TAP1, RACK1, ZNF664, SUN2, ARHGDIB, TECPR1, CCDC86, TACC3, MYL12A, PTPRC, DUSP4, OPTN, CDKN1A, AK4, HELZ2, RAC2, HSPH1, UTP14A, YES1, KMT2A, PTGS2, CCT5, DGKE, PFKP, HERC1, SELL, IKBKE, KCNAB2, GRK2, POLR3C, MCOLN2, PTPN1, ZBP1, SIPA1L1, ARHGEF1, ABLIM1, HSPA8, RAB29, NLRC5, CCNG1, SKAP1, MRPL3, DNMT3A, MAP7D1, AIMP2, VSIR, ATM, GBP4, SDCBP, USP12, CD37, STING1, PDE4A, KPNA2, LITAF, CCT3, ADCY7, NDUFAF4, CD74, ITPR1, EPAS1, ADD1, DKC1, SARAF, PSMG1, GSPT1, GBP1, RRP1, DUSP5, IRX3, SYNE1, KLF13, PDE4D, SRSF11, CD59, CALCOCO1, KCNK5, BLTP3B, IFI44L, SYNRG, IQGAP2, HINT1, SRPRB, UCK2, RETREG3, PARP8, TESK1, CAMKK2, SORL1, HCLS1, SLAMF1, MX2, STK4, CD52, ATP2A2, IFI35, GPSM3, SESN1, PIP5K1B, DOCK10, SLC35E4, IFIT3, TTC3, DOCK8, SLC43A3, NFKB2, ANKRD12, DCUN1D5, LAPTM5, PPP2R5C, PARP14, XIRP1, DDX17, DGKA, HMGB2, SERBP1, TMEM63A, ACAP1, NDUFV2, PRMT2, AMD1, EGR1, GMFG, SELPLG, BCL2, ATAD3A, SNRPD1, GPRIN3, PDCD1, RASGRP2, ADO, EIF5A, FMNL1, GGA2, ANKRD13D, ANKRD33B, PNPT1, PRKCB, GADD45A, RNF214, IKZF1, GLCCI1, RDH10, PGAM1, NOP2, FTH1, RNF19B, WDR12, SLAMF8, PKM, PMAIP1, NCDN, EDARADD, CMIP, GANAB, ENO1, CLUH, WDR74, METAP2, HAVCR2, STMN3, CEACAM1, IL10RA, PNISR, LY6E, INPP5D, MR1, SLC39A8, HSD17B11, MPHOSPH9, NFKBIZ, NCKAP1L, METTL1, OTUD4, PELI1, BIN2, SQLE, GLG1, FYB1, SNRK, POU2AF1, GPATCH4, CCL3, FKBP1A, EIF2AK2, RUNX3, MAP3K8, NINJ1, TNFRSF4, CBLB, CSF2, CHDH, PBXIP1, LRIG1, SMC5, NOLC1, ZBED2, TGIF1, NTRK2, CD160, DNAJA1, LARP1, BRIX1, CDC42SE2, APBB1, NFATC1, CDKN2D, MYO1E, SAMSN1, LRP8, IL7R, PPAT, POLR1C, ADAM19, RCAN3, SLFN5, EGR3, JUND, FRMD4B, MAK16, FOSB, NR4A1, ZFP36L1, ATP8A1, CPNE1, MGAT4A, CTDSP2, HECA, LRRC59, TMX4, NXT1, SFXN1, SLC20A1, LCP2, NHP2, PTGER4, RASAL3, IFNG, AHNAK, EMP1, WASF2, TBC1D4, APOL3, AFAP1L2, OSM, MRPL32, TPP1, HPCAL1, PA2G4, B2M, SLC7A1, SNTB2, IER5, SACS, SCML4, ZC3HAV1, RPA1, RNF213, TNRC6B, GRPEL1, MYH9, OAS2, BIN1, COPRS, CXCR4, JAK3, P2RY8, IL4, TNFSF13B, ISG15, PASK, ZNF282, IL5, KAT2B, HIVEP3, KIF3B, TNFRSF18, CYTIP, JUN, GBP5, NOP16, CD200, ATP13A3, PUS7, NDFIP1, TRABD2A, G3BP2, CKAP2, CCR5, ICAM1, CARD8, EIF1AX, NUCLEOLIN, RSRP1, ETF1, ITM2B, SEC14L1, STAT2, ST3GAL1, CD3E, PYHIN1, MAP4K1, BYSL, IDH2, ATP8B4, BACH2, TMEM88, NOP58, CLEC2B, UBA52, PDE4B, EIF3B, UCHL3, GNG2, CD44, IPO4, TNFSF9, PARP12, CFL1, RBL2, EVL, IL21R, ATP2B4, NCF4, PRDM1, SNX9, ARHGEF6, AIM2, PLAAT4, KLF6, CD109, NPM1, ARL4C, PHTF2, LBH, TIMM8A, MTHFD1L, YPEL2, ITGAL, MARF1, FKBP4, CLEC2D, PRRC2B, S100A11, STAT1, RCL1, HSPD1, ATP1B1, POLR1A, GPR155, SMS, S100A4, SMC4, DUSP6, RNF44, CDC42EP3, UBIAD1, IFI6, TMSB4X, SHISA5, GPR171, PDE3B, MYO1F, TGOLN2, TCF7, LPIN2, ERMP1, IRF8, RPIA, SLC16A1, PTPN7, MAF, BTG2, BOP1, IFIT1, XPC, TNF, DDX3Y, NBR1, PLEKHG3, KDM6B, PPM1K, ARHGEF2, LRRFIP1, BIRC3, SPEN, WIPF1, ERAP2, CCM2, RHOG, HEG1, SP110, PUM3, TRANK1, PIK3CD, KLF9, AP1G2, LGALS8, ATP5MC2, PRDX1, SMC6, LAT, FOS, MYBBP1A, DCAF13, RNF19A, SAP25, RNF125, BRWD1, MAT2B, PFKFB3, RAB11FIP1, ABCE1, PPTC7, EIF4E, CD8B, LSP1, PRNP, MCM7, TNFSF10, DDX21, LTB, DDX60L, MCUB, PPRC1, FOSL1, ADAR, SASH3, ID2, XBP1, PPP4R2, ZBTB44, FLOT2, SUSD3, GLRX3, MAMLD1, NHERF1, SLA2, ARL5B, TANK, IL17RB, NLRC3, PLSCR1, DCTPP1, SPAG1, STARD4, LRPPRC, CREBRF, RAN, SH2B3, MTERF4, RSL1D1, MTHFD2, STK17B, PTPN4, SOCS1, NTRK1, PRKD3, PPP1R14B, PGGHG, GCC2, DDX10, TBC1D2B, TM2D3, CDKN1B, CRY1, NCEH1, LIMA1, METRNL, BPTF, NFKB1, CLDND1, STK10, TPM4, PSIP1, DPH2, CCL4, GSTK1, WDR77, NR4A3, CARD19, POLD2, HK2, WARS1, CORO1A, IMP4, FGD3, CHD4, HELB, NFKBIA, GIMAP8, ZBTB21, MX1, TRMT1, TRAF4, HEATR1, PAPOLA, MFSD2A, ANP32B, SRM, LZTFL1, VDR, LIF, TPRG1, SLIRP, CD38, WDR36, TFB2M, GIT2, ODC1, BCL2A1, AGO2, YWHAB, UFM1, CYFIP2, AGK, TMEM156, CHSY1, GTPBP4, RNF166, PLAGL2, NIPA1, FAM3C, PRF1, EVI5, STOM, TMEM245, TBX21, PRKACB, HBEGF, YPEL3, CAMK2G, RRP15, ZFP36L2, SEC61B, STK38, NKTR, APOL6, ISG20, LNPEP, GIMAP2, RRP12, IRAK4, CREM, ZDHHC9, PAG1, MYC, CCL5, GAB2, PIK3IP1, ELL2, AKNA, SERPINE2, IFI16, TXN, NECAP2, SDCCAG8, SFPQ, KLHL24, ITGA4, CSRNP1, RANBP1, TNFRSF9, GZMB, EML4, CCDC69, ATP2A3, PHLDA1, THEM4, FTL, WDR43, C21orf91, CD4, IFRD2, IL4R, UBE2L6, HSP90AB1, SYTL2, RBM12, RASA2, HLA-A, RAB8B, ZC3H12C, XCL1, IARS1, CMPK2, SLF1, PPAN, OAS3, BTN3A1, SPOCK2, CRTAM, EEF1A1, DPEP2, ZNF652, CDK4, URB1, DDX60, ZC3H12A, SLA, ARHGAP9, APOBEC3H, PNO1, IL2RA, AMIGO2, ATP1B3, NACC1, TMEM204, SLAMF6, ARRB2, LTA, POLR1G, SLC7A5, PLK3, YBX3, HDGFL3, FOSL2, GNAI2, MAP2K3, CCL3L3, EIF5B, CCT2, TIA1, ANXA1, RABGAP1L, RAP1B, BNIP3L, UBASH3B, GLS, S1PR1, FYN, LAG3, GZMK, MMP25, YPEL1, NFAT5, PIM1, NCOA3, TMC8, GIMAP4, MIS18BP1, BTG3, RESF1, CAMK2D, PHYKPL, HNRNPAB, PPA1, CD82, SLC1A5, PFN1, SEH1L, BZW1, TLE5, LYST, H3-3B, CMTM6, NDFIP2, CXCR6, CDK6, OASL, PPP1R2, STAT5A, TFAM, KLHDC3, SAMD9, ILF2, DDX55, CCR2, F2R, CHST12, LARP4, CCR1, DTX3L, TNFRSF1B, S100PBP, CD3G, MAT2A, SEMA7A, PTRH2, APMAP, GADD45G, TDG, SPRY1, SH3BGRL3, RCC2, NAMPT, DGLUCY, IRF3, HMGB1, CCT4, GIMAP7, CD83, SNX20, FKBP8, CFLAR, ADD3, ARL6IP5, CNN2, USP28, HNRNPUL1, EGR2, PHF6, RGCC, LCK, CD69, XAF1, TRAF3IP3, HLA-E, TRMT10C, UNC13D, TUBA1C, FURIN, VCL, ACSL4, IVNS1ABP, PRKCQ, REL, SLC44A2, POLR3H, BCL11B, TRAF3, TOMM40, IRF1, GAPDH, VASP, SOCS2, DUSP14, ZBTB32, RIGI, FASN, IFITM2, ATG16L1, BATF, CISH, PABPC1, SLC7A6, POLR2K, IL16, TBC1D10C, CD96, RFLNB, ESF1, ETS1, URB2, NFIL3, CNOT6L, TXNIP, ZNFX1, SNX10, HSPA5

Column: 41587_2022_1397_MOESM6_ESM.xlsx-Pseudotime_markers-Cluster
Genes (6): C2, C4A, C5, C3, C6, C7
